Paper: PMC9679418
Source: Rummagene, which extracts columns of genes from supplementary tables. Genes are given as human symbols even where the study used another organism, and not in the table's order.

Column: fgene-13-1002344.nxml--Gene_symbol; fgene-13-1002344.pdf-3-Gene_symbol
Caption: on the top dysregulated circRNAs, 20 circRNAs were selected from those identified DE circRNAs (**Table 1**)  The 20 DE circRNAs of the RNA-seq datasetRUNX1SEPSECSUHRF2CTNNA1TRAK1RSBN1LRELBPTPRMACTN1RANGAP1ZCCHC7LHFPL2BIRC6DPYDHIPK3AC069288.1; MAD1L1NBEAL1IPO11XPO7FGFR1
Genes (19): ACTN1, BIRC6, CTNNA1, DPYD, FGFR1, HIPK3, IPO11, LHFPL2, NBEAL1, PTPRM, RANGAP1, RELB, RSBN1L, RUNX1, SEPSECS, TRAK1, UHRF2, XPO7, ZCCHC7
